Paper: PMC5707401 (part 5 of 5)
Source: Rummagene, which extracts columns of genes from supplementary tables. Genes are given as human symbols even where the study used another organism, and not in the table's order.

Column: 41598_2017_16695_MOESM3_ESM.xlsx-MKRN2-Gene_name
Caption: Using our adapted AP, we identified between 9 and 4**2**  Supplementary Table 2
Genes (356): AGPS ALDH5A1 RUVBL2 SBDS AHCY CPSF6 HSP90AA1 HSPA5 RPS7 ATP5PB RPL10A NPM1 RPL23 SRP68 PARP1 SMC4 RPL34 CTPS1 RPS24 ACLY PKM ENO1 ZMYM3 RPS15A IGF2BP3 RPL17 PRPS1 RPL15 KHDRBS1 COPG1 PSMC6 WDR82 NSF POLR1D HNRNPF PRKCSH LRRC47 BUB3 SENP3 RPS25 EIF3A DDX6 RPL12 TUBB PSMD2 PCBP2 SRP14 NAMPT HSPA1A NOL9 EEF1G RPS3 RPL8 BCAS2 RPL28 EIF3C ERLIN1 DIS3 CFL1 RPL21 YWHAE CCT3 MKRN2 RPL7A DDX39A RPL13 MYBBP1A RBBP4 SCFD1 DDX1 RPS27 DNAJC3 AIMP1 POLR1C CCT4 GAPDH PRKDC NAP1L1 SUPT16H EFTUD2 RARS1 DNAJB11 RPL29 EIF5A CPNE3 SAE1 AFDN NUP214 PFKP RPL18A TM9SF3 NUP98 GMPS EIF2AK2 KPNB1 RPN2 GADD45GIP1 PSMC2 CYFIP1 WARS1 RPS19 PPP2CA P4HB MSH6 CAMK2D TUBB4B PSMC4 OTUB1 ADNP SRM NSUN2 PRDX1 MSH2 RPL32 RPL11 ST13 RPS26 SNRPN TUBB6 YTHDF2 AKAP8L GART DYNC1H1 CLTC RAD50 GOLGA4 SET RPS16 RPL23A ALDOA FEN1 CCT5 RPL4 SLC25A5 RANBP1 RECQL EIF3I IARS1 RPS23 WDHD1 LITAF LARP4B PSMC3 SNRPD1 RPL26 SSRP1 PCNA ACADM TLN1 SF3B6 RPL35A MRPS17 CAD RPL24 FUBP1 NUP88 PA2G4 RPS15 CAPZA1 ABCE1 TUBB2B YWHAZ HSPA8 PSMC5 MYO1B CALM2 MAP4 ERP29 CNP TP53RK RPL36 TUBB2A RPA1 SEH1L VDAC2 PDE12 RANBP2 RNH1 GRHPR RPS8 PHGDH PABPC1 RPS10 RTCB ESYT2 C1orf35 SERBP1 CKB CCT2 IK PHF6 PPIA RPS11 FDPS PDIA6 CELF1 RPS12 TPR PTBP1 SMC3 SF3B3 FLNA RPLP0 RPL35 RPS20 SMC2 VPS35 VARS1 SEC24C RPS3A FAU CCT7 SARNP TES CBX3 MTHFD1 SLC25A6 NUCLEOLIN HMGB2 FKBP4 ATP2A2 ARF3 RPL38 RPS27A CHCHD3 EEF1D TRIM28 IGF2BP1 HELZ LRRC40 SND1 FASN EPRS1 DHX15 PHF5A EIF2A RHOT2 PRPF31 FARSA THOC3 KIF11 SYNCRIP MDH2 HNRNPD RPS4X VCP MCM3 RPS2 UBA1 RPS6 HSPD1 EIF4A1 MRPL11 CHTOP ERLIN2 YBX1 ABCF2 CCT8 GSTP1 RPL19 GTF3C3 ACTG1 SCP2 DDX46 RPLP2 SSB HSP90AB1 MSH3 RPL5 CSTF1 SMU1 XRN2 LETM1 MTREX FAM120A ARCN1 TUBA1B HNRNPM CMAS RPL30 RPL13A HUWE1 OCRL CBR1 ATP2B1 RPL3 NARS1 HNRNPK RPLP1 SETD1A ETFA RPS17 ALDH9A1 TRIM25 POLR2B G3BP1 XRCC5 IGSF9B DDX23 SF3B1 XRCC6 EIF4G2 RAN SLC3A2 KARS1 CAND1 PAFAH1B1 EIF4G1 RPL7 RPL27A ZMYM2 PLAA PGK1 TXNDC17 STAU1 VDAC1 EEF2 RPS18 SMC1A SF3B2 CPSF7 PABPC4 PFN1 RPL31 RBM39 NACA WDR1 RPS13 MRPS15 CCT6A RUVBL1 RCC1 UBAP2L PRP4K RPL27 RPL6 MSN RPL22 RPS9 TARDBP FHL1 THOC6 TCP1 KIF5B POLR2H RPL9 COPB1 RPL18 RPL10 PCBP1 RPL37A ZC3H7A COPA SNRPD3 AKAP8 RPL14

Column: 41598_2017_16695_MOESM3_ESM.xlsx-PRPF19-Gene_name
Caption: Using our adapted AP, we identified between 9 and 4**2**  Supplementary Table 2
Genes (524): HSP90AA1 MRPS17 MYO1C ELP1 SEC22B SBF1 ACACA RPL19 ZNF326 NAT10 SKIC2 VIM EIF3D VCP MRPS28 EPB41L2 MCM6 IRS4 CCT3 UNC45A HSPA4 PSIP1 SLC25A5 PSMC5 HNRNPDL RNPS1 RPL13A PIK3R4 SMC2 TPR HSPB1 MED23 ATXN2 HUWE1 SF3B3 ALYREF PHB1 PNN CCAR1 DARS2 HSPA1A ALDH9A1 GNL3 MRPL11 LDHA CAD CCT8 PPP2CA LAP3 CTNNBL1 DNAJA2 COPG1 RUVBL2 SEC13 RBM10 PPIB SRP54 RPL27A ACIN1 PYGL ALDH1B1 SUGT1 ACTR2 PFDN4 MRPS33 PDE6H CHAMP1 UFD1 ATP5F1C RBM8A YTHDF2 H1-2 NOC2L HNRNPC RBBP4 NUP50 ATP2A2 PFDN2 DDX50 IARS1 AQR PSMC6 MRPS22 ALDH1L2 RPL36A NDUFA10 CAPN2 TRA2A MRPS7 SNRNP40 XRCC6 PARP1 RACK1 PABPC1 EIF3A NME1-NME2 THOC6 YWHAE FAU PRPSAP2 PFN1 IPO7 PFKM FTSJ3 PRRC2B ETFA CCT6A HPRT1 SARNP GCN1 PRPF31 CBR1 PDCD6IP RPS12 PRPF19 VBP1 H2AC6 MRPS26 SPAG9 SRM UBAP2L PSMD10 MRPL18 GLRX3 TUBB2A TCOF1 PRP4K ZNF687 EFTUD2 HSPA6 CCT5 SND1 CFL1 CDC40 RPS8 MACROH2A1 OXCT1 GLUD1 MATR3 HNRNPR RPS23 EIF4A3 PRDX1 TLE1 RPS13 KIF23 RRP12 H1-3 TXNDC17 KTN1 HSP90B1 LMNB2 RPAP3 SNRPE RNASEH2A ACADM FHL1 CKAP5 MRPL15 ATP5F1A DHX8 LUC7L2 SF3B2 EEF1D PSMC1 CCT4 BAG2 HNRNPM DDX5 KIF5B ALDH2 SRPK1 SRRM2 EIF3C FAHD2A GTPBP4 ERH IGSF9B RPS24 NOP14 ANAPC1 IMMT MRPL4 RUVBL1 IDH3B MRPS9 NOP2 TCP1 GNAI3 XRN2 TAB1 RPS3A EIF3B STOML2 PFDN6 FKBP4 RPL17 DNAJC7 ABCE1 GEMIN4 ARPC4-TTLL3 HSPD1 GATD3 RANBP2 SRP14 NCAPG2 TP53BP2 ARHGEF2 DNAJB11 MRE11 SEC31A TUBB6 ATAD3A RPL30 MCM4 YJU2 ZDBF2 HP1BP3 LYPLA2 USP19 PSMG2 GRHPR PCBP1 ARCN1 SMC3 NSF FDPS EHD4 CBS DARS1 SPTAN1 ILF3 RRAGC RPL38 RBFOX2 HSD17B4 GTF3C5 PPIA POLR1C PABPC4 RCC1 BAG3 SCYL2 RPS17 PGP MRPS31 RPL9 ECHS1 NUP133 HNRNPA1 WDR70 BCAS2 HSPA5 SNTB2 CCAR2 TFAM GTF3C3 RPL35 TUBB NOP58 EPRS1 CNOT1 PRKAR2A RPLP2 ATIC COPB1 RBM22 HNRNPU DYNC1H1 SKIC3 PSMD2 ATP1A1 HNRNPAB RSL1D1 H4C1 SYNCRIP ABCF2 ACADSB CBX3 KPNA2 H3-3B HADHA ACAA2 RPL12 PAICS GEMIN5 RPL24 DLAT MRI1 EIF4G2 EIF5A PMM2 DNAJB6 SMARCA5 MYH10 VTA1 TBCE RPL10A GET3 SLC25A6 ASCC3 RPS27A EIF3I RPN1 PCK2 AGPS SMU1 CCT2 NACA RPL18 PSMD11 CAPZB SENP3 SLC25A13 RPS19 PKN2 MDC1 GET4 SNRPN SCFD1 DLD LYAR GRSF1 TARS2 NUP107 PPP6C HSPA8 CRNKL1 QNG1 CSNK2A1 PRPF8 DDX27 NUCLEOLIN STIP1 EIF2S3 PHB2 PHF8 CCT7 MYH9 SNRPD3 UQCRC1 SNRPD1 RRP1B PSMC2 HADHB RPL10 HDLBP ELAVL1 NUP93 ELOC IGF2BP3 TUBB3 SMC1A EDC3 SNRNP200 GART CDC5L SPTBN1 PKM MAPRE2 MRPS35 DDX23 TOP2A IK INTS7 RAB7A RDH11 DDB1 CALM2 PKN1 PGAM5 RPL29 CHTOP NXF1 CSK PDIA3 NUP214 GNB1 CHD4 PUS1 DDX21 SFXN1 CSDE1 RPLP0 EIF1AX NPM1 SEC16A PLCG1 DNAJA1 SLC25A11 SGPL1 RPL3 FLII BAG6 RTCB POLR3A HNRNPA3 PSMD14 RARS1 MRPS21 EEF1G PDHB EML4 H1-0 MCM5 PPM1F FARSA TARS1 RPS15A XAB2 TBC1D4 CAPZA1 MAP1B FLNA RPL6 NOC3L H2AC14 WDR3 PGLS CKAP4 PSMC4 TUBB4A POLR2A HSP90AB1 ALDH5A1 TBCD CHCHD3 KARS1 NEK9 SLC25A12 KIF11 CDC42BPB DHX29 CLASP2 SON DDX41 MRPS23 TUBB2B PHF6 DCTN1 PLRG1 RPS18 FBL SNW1 PIK3C2A MKI67 UPF1 PELO RPS25 NUP155 DDX39B SF3B6 RPL26 C1QBP NT5DC1 TMEM209 LMNA POLR2B RPL23 PIN1 ERLIN2 THOC3 GNAS KIF2A MTREX C1orf35 EIF4G1 DOCK7 WDR1 ZMYND8 RBM39 AK2 HMGB1 SUPV3L1 NCAPD2 TP53 PSMA4 PDHA1 HBS1L CNP NUFIP1 MCM3AP SRP72 NOP16 CAMK2D CSTF1 ATP5F1B RBMX BLVRA LDHB MYEF2 ASNS UBL4A RPL34 AARS1 IDH3G RHOT2 PRPS2 SMC4 RAB3GAP2 TCERG1 EEF2 MCCC2 MCM7 RPL28 TOR1AIP1 POLR1A PFDN1 LARP4B HNRNPA2B1 STAU1 ADNP EIF2AK2 XRN1 UBXN1 TUBB4B PSMC3 IFT172 EIF2S2 RAD50 RPL5 SMARCC1 GFM1 AP1M1

Column: 41598_2017_16695_MOESM3_ESM.xlsx-RNF17-Gene_name
Caption: Using our adapted AP, we identified between 9 and 4**2**  Supplementary Table 2
Genes (187): HNRNPF MRPS21 HNRNPA1 RPS8 CSTF1 VCP HNRNPD CCAR1 HNRNPA3 SSBP1 PCNA RPL11 ATP2A2 AHCY ZC3HAV1 DDX6 SSRP1 RPL7 ALDH18A1 C1QBP RRBP1 RPL22 SLC25A5 CAPRIN1 RPL9 DHX15 GNL3 DDX1 MATR3 IDH3B RPL13 HSPA1A EEF2 AGPS RPL13A ERP29 DHX9 RTCB NUP214 HDHD5 HADHB PHB1 WARS1 RAB21 RAB1B TCP1 RPL21 HSPA6 XRN1 ACIN1 CLPB RPL30 RPS17 HSPD1 CCT4 RPL14 ACAT1 RPL12 BAG2 FAF2 ATP5F1C RPSA RPL32 RBM39 CDC5L NONO RPL34 RPL18 ALDH9A1 HNRNPM RPL29 PKN2 MRPS7 CMAS PABPC4 GTPBP4 RPL24 ARHGDIA DIS3 SAFB MRPL55 RPL38 VIM LARP4 ACADM ILF3 ACO2 TUBA1B CCT6A HNRNPL MRPL57 DDX39A RPS29 RPS15A RPL36 PSMC2 YBX1 MRPS22 FLNA GLUD1 CCT2 SMC1A MYBBP1A CCT3 SLC25A3 RPLP2 SNRPE RPL18A LARP1 RANBP1 TUBB HSPE1 RPS27 MRPS5 RPL8 CANX GOLGA4 RPL4 RPL28 PDIA3 RPS25 FAM120A XRCC5 SENP3 UQCRC1 MRPS31 RPL7A IMMT GADD45GIP1 HSPA9 RAD50 RPS10 CALM2 KARS1 HSPA5 UBTF KTN1 PSMC3 CCT7 RPL10A CCT5 RNF17 THRAP3 DDX17 HNRNPR RPS2 SRSF7 RPLP0 HSP90B1 PGAM5 MRPL28 RPL5 DDX27 RPL6 SFPQ RPL35A SMC2 SLC25A6 ENO1 HSPA8 ATAD3B HNRNPU RPL3 HADHA RPL17 XRCC6 PABPC1 RPL15 STOML2 RPS27A PRKDC H2AZ2 NUCLEOLIN FEN1 ATAD3A RPL27 CCT8 HNRNPAB RAN PARP1 TUFM IRS4 RPS26 KHDRBS1 PRPF19 MCCC2 SON
